Gene lists read by software from the paper's tables and supplementary files (Rummagene). Names were converted to human gene symbols, whatever the organism studied; row order is not kept.

Genes (24): ABHD15, ATP6AP1, ATP6V0A4, ATP6V0D1, ATP6V1B1, ATP6V1C2, ATP6V1G3, CSTA, DLL1, DMRT2, FOXI1, GADD45G, MAL, NKX2-3, RCAN1, RGS2, RHOBTB1, RTN4R, SFRP2, SLC26A4, SULT1C4, TBC1D24, TFCP2L1, UBP1
Column: pgen.1006538.s022.xlsx-Sheet1-CA12
Caption: associated with ionocyte differentiation (induced with Foxi1 as a control, Fig 1F, S1A Fig, **S3 Table**)  Genes associated with progenitors that become ionocytes.Listed is a group of genes clustered by similarity of expression as determined in S1 Fig. A more conservative list, based on differential expression and corrected for multiple testing, can be found in S10 Table.(XLSX)  Click here for additional data file

Genes (22): ABHD15, ATP6V0A4, ATP6V0D1, ATP6V1B1, ATP6V1C2, CSTA, DLL1, DMRT2, FOXI1, GADD45G, MAL, NKX2-3, RCAN1, RGS2, RHOBTB1, RTN4R, SFRP2, SLC26A4, SULT1C4, TBC1D24, TFCP2L1, UBP1
Column: pgen.1006538.s022.xlsx-Sheet1-ENSG00000074410

Genes (647): AADACL4, ABCG2, ABHD17B, ABLIM1, ACSBG2, ACTMAP, ACTN1, ACTR2, ACVR2B, ADAD1, ADAM19, ADAP2, ADCY6, ADD1, ADD3, AGR2, AHDC1, AK2, ALS2CL, AMOTL2, ANGPTL5, ANKIB1, ANKRD11, ANO5, ANXA2, ANXA7, AP1G1, AP2S1, AP3B1, ARF1, ARF4, ARFGEF2, ARHGAP39, ARHGEF2, ARHGEF3, ARID3B, ARID4A, ARL1, ARL4A, ARL4C, ARPC4, ARRDC1, ARRDC3, ASTL, ATF4, ATG4B, ATP12A, ATP13A2, ATP1A1, ATP1B2, ATP2A2, ATP6V1C1, ATP8B1, ATRNL1, AXIN2, B3GALT2, B3GNT2, B3GNT7, B4GALT1, B4GALT4, BAMBI, BANP, BCAS1, BCL2L13, BCO2, BCR, BHLHE40, BICD1, BICRA, BMI1, BMP1, BOK, BORCS5, BPGM, BRD1, BRD2, BRK1, BSG, BTBD10, BTN3A2, C1GALT1, C1orf21, C2CD2, CA5B, CABP4, CALM3, CALR, CAMK2G, CAMSAP3, CAPN2, CAPN3, CAPNS1, CASP3, CASP7, CBR1, CCDC160, CCNG2, CCT3, CD2BP2, CD63, CD9, CDC25A, CDC34, CDC42, CDC50B, CDCA4, CDKN1B, CELSR1, CENPV, CEP170B, CHD2, CHL1, CHMP4B, CHSY1, CHURC1, CIC, CIRBP, CIROZ, CITED2, CLASP1, CLDN1, CLDN4, CLDN6, CLIP1, CLUH, CNNM2, CNPY2, COIL, COMT, CPD, CPNE1, CPT1A, CRACR2B, CRAT, CSNK1A1, CSNK1G1, CSRNP2, CTIF, CTNNA1, CTNNB1, CXCL12, CYP2E1, DAAM1, DAGLA, DAPK1, DDIT4, DDR1, DDR2, DENND3, DEPDC1B, DEPDC7, DGKZ, DHX16, DHX38, DIP2B, DLG1, DLG3, DLX5, DNASE1L3, DOCK7, DSG3, DSP, EEF1A1, EFNA1, EFNA3, EFNA4, EFNB3, EIF1B, EIF4A1, EIF4G1, EIF4G3, ELF3, ELMO2, ELOVL1, EMP2, ENC1, ENTPD2, EPAS1, EPHB3, EPN1, ERI1, ESRP1, ESYT1, ESYT3, ETNK1, ETS2, ETV1, ETV3, EXOSC4, EZH2, F11R, FABP2, FAM107B, FARSA, FASTKD1, FAT2, FBXL14, FGD1, FHIP1A, FLOT2, FNBP1, FNDC3A, FOXI1, FOXK2, FRMD8, FRRS1, FTH1, FUT6, FZD10, FZD3, GABPB1, GABRB3, GALNT3, GATA2, GBX2, GCNT4, GDPD1, GDPD2, GET1, GINS4, GIPC1, GK, GLB1L2, GMNN, GNA13, GNA14, GNB3, GNG12, GNG4, GNS, GOLIM4, GOLM1, GOPC, GPA33, GPD1, GPD1L, GPR4, GPT2, GRAMD1A, GREB1L, GRHL1, GRHL2, GRK5, GSK3A, GUCA1A, H2AC21, H3-3A, HAGH, HBG2, HDLBP, HES1, HHLA2, HIC2, HIP1R, HIPK1, HK1, HNRNPA3, HNRNPK, HNRNPU, HOXA3, HPD, HUNK, ID2, ID3, IDH3G, IER5L, IFRD2, IGF1R, IGF2BP3, IGSF3, IKZF2, ING2, INPP5A, IP6K2, IPO4, IRAK2, IRF2BPL, ISL1, ITGA6, ITPKA, ITPKB, JARID2, JMJD1C, JMJD6, JUP, KASH5, KAT5, KAZN, KCNE5, KDM3A, KDM5B, KIAA1217, KIAA1671, KIF2C, KIF5B, KIFC3, KLF5, KLF6, KLHL2, KMT5A, KRT12, KRT6A, KRT8, KRT80, LARP1, LARP4, LARP6, LASP1, LDB1, LIM2, LIN7C, LMNB1, LMOD3, LPCAT3, LPGAT1, LRRC58, LY9, MAN1B1, MAN2A1, MANF, MAP3K10, MAPK1, MARK2, MCAT, MCL1, MCRIP2, MDK, MEIS1, MEIS2, METRNL, MFRP, MGAT1, MGAT4C, MIDN, MLLT10, MMP14, MNT, MORN3, MPI, MPRIP, MPZL1, MRC2, MST1R, MVB12B, MYC, MYH9, MYL6, MYO1E, MYO5C, MYO9B, NAV2, NBEAL1, NBEAL2, NCOA3, NDEL1, NDFIP1, NDRG2, NDUFA7, NECTIN1, NGFR, NHS, NINJ2, NIPAL3, NME1-NME2, NOX1, NR2F1, NR6A1, NRARP, NRM, NT5DC2, NTMT1, NUCKS1, NUP50, NXPE3, NXPE4, ODAD3, OGDH, OXSR1, P2RY2, P3H3, PC, PCK2, PCYT1A, PDE6D, PDP2, PERP, PFKP, PFN2, PHACTR4, PHETA2, PHLDB1, PHLPP1, PHRF1, PHYHD1, PICALM, PKP2, PLCH1, PLEC, PLEKHA6, PLEKHN1, PLK3, PLP2, PLPP2, PLSCR3, PLXNA2, PLXND1, PNRC2, POLG2, POR, PPA2, PPARG, PPL, PPP1R10, PPP1R3D, PRKCD, PRKCI, PROM1, PRPSAP1, PRR5, PTBP1, PTBP3, PTGER4, PTGFRN, PTK2B, PTK7, PTPRF, PXN, QSER1, RAB11FIP1, RAB13, RAB19, RAB1A, RAB22A, RAB25, RAB34, RABGAP1, RAD54B, RARG, RASSF1, RASSF8, RBBP8, RBBP8NL, RBFOX2, RGMA, RGS12, RHEBL1, RHOA, RHOBTB1, RHOF, RIMKLB, RMDN1, RMI1, RNASEK, RNF103, RNF144B, RNF222, RPS29, RPS5, RREB1, RUBCN, S100A10, S100A13, SACK1A, SACK1H, SALL4, SAMD11, SCIN, SCNN1A, SCRN1, SCYL1, SDC4, SDF2L1, SEC14L1, SENP3, SEPTIN2, SEPTIN8, SERBP1, SERP1, SFRP2, SGK2, SGMS1, SGPP1, SGSM3, SIGIRR, SIK1, SIRT6, SKIDA1, SLAIN2, SLC16A12, SLC17A9, SLC25A13, SLC25A22, SLC25A29, SLC25A39, SLC25A45, SLC25A5, SLC29A2, SLC2A1, SLC35A3, SLC35D1, SLC3A2, SLC41A2, SLC45A3, SLC4A1, SLC4A10, SLC66A1, SLCO2B1, SLMAP, SLTM, SMAD4, SMAD7, SMARCA1, SMARCD2, SNAPC2, SOX15, SP1, SP7, SPAG8, SPARC, SPATA13, SPINT1, SPINT2, SPTBN5, SPTSSA, SRP68, SRSF2, SRSF5, SSBP3, SSNA1, SSUH2, ST14, STARD10, STK38, STK38L, STMN4, STON2, STPG1, SYT1, SYTL1, SYTL2, TAB2, TACR1, TAGLN2, TANC2, TAOK1, TASOR, TAX1BP3, TBC1D14, TBC1D16, TBC1D30, TBL1XR1, TCP11L2, TEAD1, TENT5C, TERF2IP, TET3, TFAP2C, TFCP2, TFCP2L1, TGIF1, TIA1, TIAM1, TJP2, TLE1, TLL1, TM9SF2, TMBIM1, TMEM130, TMEM165, TMEM52, TMEM60, TMEM63A, TMEM79, TMEM88, TMOD3, TMPRSS2, TMSB4X, TNRC18, TOB1, TOR4A, TP53BP2, TPD52, TPD52L2, TPM3, TRAF4, TRIAP1, TRIB2, TRIM39, TRIM8, TRPV6, TSPAN13, TSPAN3, TUBA3D, TUBB2B, TUBD1, TULP4, TWSG1, TXN2, UACA, UAP1, UBALD2, UBC, UBTD1, UGDH, UNC5B, UNK, UPK1A, UPK3A, USP54, VANGL1, VANGL2, VENTX, VGLL1, VGLL4, VTCN1, WASF1, WDR20, WDR31, WNK1, WWC2, XIAP, XK, YKT6, YWHAQ, ZBED4, ZBTB10, ZBTB18, ZBTB2, ZBTB22, ZBTB37, ZBTB7B, ZC3H10, ZDHHC17, ZFP36, ZFPL1, ZMIZ2, ZNF217, ZNF250, ZNF268, ZNF395, ZNF484, ZNF704, ZNF740, ZNF850, ZNRF1, ZSWIM5, ZYX
Column: pgen.1006538.s035.xlsx-superEnhancers_annot_txt-Nearest_Ensembl
Caption: Annotated superenhancers.Listed are the positions and identities of genes nearest to called superenhancers.(XLSX)  Click here for additional data file

Genes (695): AADACL4, ABCG2, ABHD17B, ABLIM1, ACER3, ACSBG2, ACTMAP, ACTN1, ACTN4, ACTR2, ACVR2B, ADAD1, ADAM19, ADAP2, ADCY6, ADD1, ADD3, AGR2, AHDC1, AK2, ALG2, ALS2CL, AMOTL2, ANGPTL5, ANKIB1, ANKRD11, ANO5, ANXA2, ANXA7, AP1G1, AP2S1, AP3B1, ARF1, ARF4, ARF6, ARFGEF2, ARHGAP29, ARHGAP39, ARHGEF2, ARHGEF3, ARID3A, ARID3B, ARID4A, ARL1, ARL4A, ARL4C, ARPC4, ARRDC1, ARRDC3, ASB6, ASTL, ATF4, ATG4B, ATP12A, ATP13A2, ATP1A1, ATP1B2, ATP2A2, ATP6V0E1, ATP6V1C1, ATP8B1, ATRNL1, AXIN2, B3GALT2, B3GNT2, B3GNT7, B4GALT1, B4GALT4, BAMBI, BANP, BCAS1, BCDIN3D, BCL2L13, BCO2, BCR, BHLHE40, BICD1, BICRA, BMI1, BMP1, BMPR1A, BOK, BORCS5, BPGM, BRD1, BRD2, BRK1, BSG, BTBD10, BTG1, BTN3A2, C1GALT1, C1orf21, C2CD2, CA5B, CABP4, CALM3, CALR, CAMK2G, CAMSAP3, CAPN2, CAPN3, CAPNS1, CASP3, CASP7, CBR1, CCDC160, CCNG2, CCT3, CD2BP2, CD63, CD9, CDC25A, CDC34, CDC42, CDC50B, CDCA4, CDKN1B, CDNF, CDX2, CELSR1, CENPV, CEP170B, CHD2, CHL1, CHMP4B, CHSY1, CHURC1, CIC, CIRBP, CIROZ, CITED2, CLASP1, CLDN1, CLDN4, CLDN6, CLIP1, CLUH, CNKSR3, CNNM2, CNNM3, CNPY2, COIL, COMT, CPD, CPNE1, CPT1A, CRACR2B, CRAT, CRYBG2, CSNK1A1, CSNK1G1, CSRNP2, CTIF, CTNNA1, CTNNB1, CXCL12, CYP2E1, DAAM1, DAGLA, DAPK1, DDIT4, DDR1, DDR2, DEGS2, DENND3, DEPDC1B, DEPDC7, DGKZ, DHX16, DHX38, DIP2B, DLG1, DLG3, DLX5, DNASE1L3, DOCK7, DSG3, DSP, DUSP16, EEF1A1, EFNA1, EFNA3, EFNA4, EFNB3, EIF1B, EIF4A1, EIF4G1, EIF4G3, ELF3, ELMO2, ELOVL1, EMP2, ENC1, ENTPD2, EPAS1, EPHB3, EPN1, EPPK1, ERI1, ESRP1, ESYT1, ESYT3, ETNK1, ETS2, ETV1, ETV3, EXOSC4, EZH2, F11R, FABP2, FAM107B, FAM3B, FARSA, FASTKD1, FAT2, FBXL14, FGD1, FHIP1A, FIGN, FLOT2, FNBP1, FNDC3A, FOXI1, FOXK2, FRK, FRMD8, FRRS1, FSBP, FSTL1, FTH1, FUT6, FZD10, FZD3, GABPB1, GABRB3, GALNT3, GALNT5, GATA2, GBX2, GCNT4, GDPD1, GDPD2, GET1, GINS4, GIPC1, GK, GLB1L2, GMNN, GNA13, GNA14, GNB3, GNG12, GNG4, GNS, GOLIM4, GOLM1, GOPC, GPA33, GPD1, GPD1L, GPR4, GPT2, GRAMD1A, GREB1L, GRHL1, GRHL2, GRK5, GSK3A, GUCA1A, H2AC21, H3-3A, HACD2, HAGH, HBG2, HDLBP, HES1, HHLA2, HIC2, HIGD1A, HIP1R, HIPK1, HK1, HMGB2, HNRNPA3, HNRNPK, HNRNPU, HOXA3, HOXB2, HPD, HUNK, ID2, ID3, IDH3G, IER5L, IFRD2, IGF1R, IGF2BP3, IGSF3, IKZF2, ING2, INPP5A, IP6K2, IPO4, IRAK2, IRF2BPL, ISL1, ITGA6, ITPKA, ITPKB, JARID2, JMJD1C, JMJD6, JUP, KASH5, KAT5, KAZN, KCNE5, KDM3A, KDM5B, KIAA1217, KIAA1671, KIF2C, KIF5B, KIFC3, KITLG, KLF5, KLF6, KLHL2, KMT5A, KRT12, KRT6A, KRT8, KRT80, LARP1, LARP4, LARP6, LASP1, LDB1, LIM2, LIN7C, LMNB1, LMOD3, LPCAT3, LPGAT1, LRRC58, LY9, MAN1B1, MAN2A1, MANF, MAP2K6, MAP3K10, MAPK1, MARK2, MCAT, MCL1, MCRIP2, MCUB, MDK, MEIS1, MEIS2, METRNL, MFRP, MGAT1, MGAT4C, MIDN, MLLT10, MMP14, MNT, MORN3, MPI, MPRIP, MPZL1, MRC2, MST1R, MTHFD2, MVB12B, MYC, MYH9, MYL6, MYO1E, MYO5C, MYO9B, NAV2, NBEAL1, NBEAL2, NCOA3, NDEL1, NDFIP1, NDRG2, NDUFA7, NECTIN1, NGFR, NHS, NINJ2, NIPAL3, NME2, NOX1, NPEPL1, NR2F1, NR6A1, NRARP, NRM, NT5DC2, NTMT1, NUCKS1, NUP50, NXPE3, NXPE4, ODAD3, OGDH, OXSR1, P2RY2, P3H3, PC, PCK2, PCYT1A, PDE6D, PDP2, PERP, PFKP, PFN2, PHACTR4, PHETA2, PHLDB1, PHLPP1, PHRF1, PHYHD1, PICALM, PKP2, PLCH1, PLEC, PLEKHA6, PLEKHN1, PLK3, PLP2, PLPP2, PLSCR3, PLXNA2, PLXND1, PNRC2, POLG2, POR, PPA2, PPARG, PPL, PPP1R10, PPP1R3D, PRKCD, PRKCI, PROM1, PRPSAP1, PRR5, PTBP1, PTBP3, PTGER4, PTGFRN, PTK2B, PTK7, PTPRF, PXN, QSER1, RAB11FIP1, RAB13, RAB19, RAB1A, RAB22A, RAB25, RAB34, RABGAP1, RAD54B, RAP2B, RARG, RASSF1, RASSF8, RBBP8, RBBP8NL, RBFOX2, RFLNA, RGMA, RGS12, RHEBL1, RHOA, RHOBTB1, RHOF, RIMKLB, RMDN1, RMI1, RNASEK, RNF103, RNF144B, RNF222, RPS29, RPS5, RREB1, RSL24D1, RUBCN, RYBP, S100A10, S100A13, S100Z, SACK1A, SACK1H, SALL4, SAMD11, SCIN, SCNN1A, SCRN1, SCYL1, SDC4, SDF2L1, SEC14L1, SENP3, SERBP1, SERP1, SFRP2, SGK2, SGMS1, SGPP1, SGSM3, SIGIRR, SIK1, SIK2, SIRT6, SKIDA1, SLAIN2, SLC16A12, SLC17A9, SLC25A13, SLC25A22, SLC25A29, SLC25A39, SLC25A45, SLC25A5, SLC29A2, SLC2A1, SLC2A12, SLC30A10, SLC35A3, SLC35D1, SLC3A2, SLC41A2, SLC45A3, SLC4A1, SLC4A10, SLC66A1, SLCO2B1, SLMAP, SLTM, SMAD4, SMAD7, SMARCA1, SMARCD2, SNAPC2, SOX15, SP1, SP7, SP8, SPAG8, SPARC, SPATA13, SPINT1, SPINT2, SPTBN5, SPTSSA, SPTSSB, SRP68, SRSF2, SRSF5, SSBP3, SSNA1, SSUH2, ST14, STARD10, STK38, STK38L, STMN4, STON2, STPG1, SYT1, SYTL1, SYTL2, TAB2, TACR1, TAGLN2, TANC2, TAOK1, TASOR, TAX1BP3, TBC1D14, TBC1D16, TBC1D30, TBL1XR1, TCP11L2, TEAD1, TENT5C, TERF2IP, TET3, TFAP2C, TFCP2, TFCP2L1, TGIF1, TIA1, TIAM1, TJP2, TLE1, TLL1, TLR2, TM9SF2, TMBIM1, TMEM130, TMEM165, TMEM192, TMEM52, TMEM60, TMEM63A, TMEM79, TMEM88, TMOD3, TMPRSS2, TMSB4X, TNRC18, TOB1, TOR4A, TP53BP2, TPD52, TPD52L2, TPM3, TRAF4, TRIAP1, TRIB2, TRIM39, TRIM71, TRIM8, TRPV6, TSPAN13, TSPAN3, TUBA3D, TUBB2B, TUBD1, TULP4, TWSG1, TXN2, UACA, UAP1, UBALD2, UBC, UBE2N, UBTD1, UGCG, UGDH, UNC5B, UNK, UPK1A, UPK3A, USP54, VANGL1, VANGL2, VENTX, VGLL1, VGLL4, VTCN1, WASF1, WDR20, WDR31, WNK1, WNT9A, WWC2, XIAP, XK, YKT6, YWHAQ, ZBED4, ZBTB10, ZBTB18, ZBTB2, ZBTB22, ZBTB37, ZBTB7B, ZC3H10, ZDHHC17, ZFP36, ZFPL1, ZMIZ2, ZNF217, ZNF250, ZNF268, ZNF395, ZNF484, ZNF704, ZNF740, ZNF850, ZNRF1, ZSWIM5, ZYX
Column: pgen.1006538.s035.xlsx-superEnhancers_annot_txt-Gene_Name
Caption: Annotated superenhancers.Listed are the positions and identities of genes nearest to called superenhancers.(XLSX)  Click here for additional data file

Genes (165): ACYP1, AK1, ALMS1, ANKRD42, ARMC3, BBS4, BBS7, BBS9, CBY1, CC2D2A, CCDC14, CCDC15, CCDC150, CCDC18, CCDC33, CCDC34, CCDC40, CCDC57, CCDC89, CCDC92, CCNA1, CCNO, CDKL2, CEP120, CEP135, CEP152, CEP76, CEP78, CEP83, CEP97, CFAP184, CFAP36, CFAP53, CFAP57, CFAP70, CKB, CLXN, CPAP, DNAAF10, DNAAF11, DNAAF19, DNAAF4, DNAI3, DNAI4, DNAI7, DNAJB13, DNALI1, DRC2, DRC3, DRC4, DRC5, DYDC2, DYNC2I1, DYNC2LI1, DYNLT2B, DZIP1L, EFHB, EFHC1, FAM149A, FAM161A, FAM161B, FANK1, FBXO16, FBXO36, FHDC1, FLACC1, FOXJ1, FOXN4, FSIP1, HYDIN, IFT122, IFT22, IFT25, IFT56, IFT57, IFT74, IFT80, IFT81, IFT88, IQCE, IQCH, KCNRG, KIF27, KIF3A, KIF9, KIFAP3, KIT, KLHDC9, LPAR3, LRGUK, LRRC18, LRRC34, LRRC36, LRRC49, LRRC56, MAK, MAPK15, MDH1B, MNS1, MORN1, MORN5, MYB, MYCBP, MYCBPAP, NEK11, NIN, NME7, ODAD3, ODF2L, PACRGL, PCM1, PIH1D2, PLK4, PPP4R4, PRR18, RAB11FIP4, RAB36, RFX2, RFX3, RNF32, ROPN1L, RPGRIP1L, RSPH1, RSPH10B2, RSPH14, RTTN, RUVBL1, RUVBL2, SAXO2, SAXO6, SCCPDH, SPA17, SPAG1, SPAG17, SPAG6, SPATA17, SPATA6, STIL, STK33, STK36, TBC1D19, TCHP, TCP11L2, TCTN3, TEKT2, TM4SF1, TMEM107, TMEM138, TMEM67, TOGARAM2, TTC16, TTLL1, TTLL13, TTLL9, TUBA1A, UBXN10, UBXN11, UNC119B, VWA3A, WDR19, WDR35, WDR54, YPEL1, ZDHHC1, ZMYND10
Column: pgen.1006538.s032.xlsx-Hoh_and_core_mcc-Ensembl_Gene_ID
Caption: large fraction of genes on our list (red dots in S2B–S2D Fig, also see S11–**S13**)  Overlap between core MCC genes from this study and those in Hoh et al.Listed, in three tables, are genes found in common between these two datasets and genes unique to either. As these data derived from X. laevis and M. musculus, we converted genes from both studies to human Ensembl annotations to facilitate cross-species comparisons.(XLSX)  Click here for additional data file

Genes (166): ACYP1, AK1, ALMS1, ANKRD42, ARMC3, BBS4, BBS7, BBS9, CBY1, CC2D2A, CCDC14, CCDC15, CCDC150, CCDC18, CCDC33, CCDC34, CCDC39, CCDC40, CCDC57, CCDC89, CCDC92, CCNA1, CCNO, CDKL2, CEP120, CEP135, CEP152, CEP76, CEP78, CEP83, CEP97, CFAP184, CFAP36, CFAP53, CFAP57, CFAP70, CKB, CLXN, CPAP, DNAAF10, DNAAF11, DNAAF19, DNAAF4, DNAI3, DNAI4, DNAI7, DNAJB13, DNALI1, DRC2, DRC3, DRC4, DRC5, DYDC2, DYNC2I1, DYNC2LI1, DYNLT2B, DZIP1L, EFHB, EFHC1, FAM149A, FAM161A, FAM161B, FANK1, FBXO16, FBXO36, FHDC1, FLACC1, FOXJ1, FOXN4, FSIP1, HYDIN, IFT122, IFT22, IFT25, IFT56, IFT57, IFT74, IFT80, IFT81, IFT88, IQCE, IQCH, KCNRG, KIF27, KIF3A, KIF9, KIFAP3, KIT, KLHDC9, LPAR3, LRGUK, LRRC18, LRRC34, LRRC36, LRRC49, LRRC56, MAK, MAPK15, MDH1B, MNS1, MORN1, MORN5, MYB, MYCBP, MYCBPAP, NEK11, NIN, NME7, ODAD3, ODF2L, PACRGL, PCM1, PIH1D2, PLK4, PPP4R4, PRR18, RAB11FIP4, RAB36, RFX2, RFX3, RNF32, ROPN1L, RPGRIP1L, RSPH1, RSPH10B2, RSPH14, RTTN, RUVBL1, RUVBL2, SAXO2, SAXO6, SCCPDH, SPA17, SPAG1, SPAG17, SPAG6, SPATA17, SPATA6, STIL, STK33, STK36, TBC1D19, TCHP, TCP11L2, TCTN3, TEKT2, TM4SF1, TMEM107, TMEM138, TMEM67, TOGARAM2, TTC16, TTLL1, TTLL13, TTLL9, TUBA1A, UBXN10, UBXN11, UNC119B, VWA3A, WDR19, WDR35, WDR54, YPEL1, ZDHHC1, ZMYND10
Column: pgen.1006538.s032.xlsx-Hoh_and_core_mcc-Associated_Gene_Name

Genes (303): ABCB6, ABHD3, ACOT9, ACOX2, ACSL3, ADCYAP1R1, ADH5, ADM, AGR3, ALDH3B1, ANKRD54, ANTXR1, AP3M2, ARC, ARHGAP11A, ARHGAP18, ARHGAP24, ARL6IP5, ARPC5, ASNS, ATMIN, ATP6V0D1, B2M, BCAS1, BCL2L12, BHLHE40, BICDL1, BNC1, BRDT, BTBD10, BTG1, BTG4, C2CD2L, C8G, CAB39, CADM1, CALM3, CALML4, CAPG, CAPN2, CAST, CCDC77, CCN2, CCND1, CD151, CD82, CDC23, CDH13, CDH26, CDKL1, CEP43, CEP55, CEP63, CGA, CHCHD6, CKAP2L, CKS2, CMPK2, CNN2, COASY, COL4A6, COX7B, CRIP3, CRLF1, CRY2, CRYAA, CSDC2, CSRP1, CTSC, CTSD, CXCR4, DBNDD1, DBP, DDAH1, DDX20, DDX54, DENND5B, DGUOK, DHDH, DHX40, DIO1, DKK3, DMAC2L, DMRT3, DNAJB2, DNAJC16, DUSP18, DYRK3, E2F7, ECM1, EDN1, EEF2, EFEMP1, EFHD1, EGFR, EIF4A2, EIF4G2, EML1, EML2, ENPP4, ENTPD5, EXOC2, F2, FAAH, FAH, FAM110C, FAM13A, FAM167A, FBXO32, FGL1, FHL1, FIGNL1, FLRT2, FNDC3B, FOXA2, FZD3, G3BP1, GBA2, GCK, GET1, GJA1, GJB4, GLCCI1, GOLIM4, GOLM2, GPD1, GRB14, GRK4, GRPEL2, GTF2A1L, HACD1, HEATR5A, HIPK1, HIPK3, HLF, HMGXB3, HOXB5, HSF2, HTRA1, IDH1, IGSF11, IRF8, ITIH2, ITPKA, IYD, KCNJ15, KCNK12, KCNMB2, KIF5C, KNDC1, L3MBTL2, LAMB3, LCORL, LHFPL2, LINGO1, LMLN, LMO1, LPGAT1, LRP1, MAGI1, MED25, MED31, METTL6, MFSD6L, MLF1, MORN4, MPHOSPH8, MPPE1, MTERF4, MTHFR, MYC, MYL4, N4BP2, NAAA, NAE1, NAF1, NCK1, NEK3, NET1, NFE2L2, NHERF1, NLN, NOTCH1, NOXA1, NPHP1, NPHP4, NR1D2, NUDC, OCM, OGG1, OSBPL3, OSBPL6, OSGIN1, OSMR, OTUD3, OTUD4, PABIR1, PAF1, PALLD, PCYT1B, PFN2, PHTF1, PIP5K1B, PISD, PITPNC1, PLCH1, POLG2, PPM1L, PRDM8, PREPL, PSIP1, PSMC3IP, PSMD11, PTDSS2, PTGES, PTGS2, PTN, PXK, PXYLP1, RBKS, RBM20, RBMS3, RBP4, REEP3, RERG, RETREG1, RFK, RHOJ, RILPL2, RND3, RNF26, ROBO1, ROGDI, RPGR, RRAGD, RSAD2, RUNDC3B, S100PBP, SASS6, SATB1, SCN5A, SCRN2, SFTPC, SHMT2, SIRT3, SLC23A3, SLC27A2, SLC27A3, SLC6A15, SLF1, SNAI2, SNX11, SNX2, SORBS1, SPAG5, SPATA7, SPINK2, SPIRE1, SPR, STEAP1, STK32A, STOX1, SULF1, SULT6B1, SUMO1, SVIL, TAGAP, TBX15, TCEA3, TGFBI, THNSL2, THOP1, TIMP3, TK1, TKFC, TLCD4, TMC5, TMEM106C, TMEM9B, TMSB4X, TNFRSF21, TNS4, TOX3, TPM1, TPM2, TPM4, TRAF5, TSPAN2, TUBD1, TWSG1, UBE2T, USP18, USP2, USP6NL, VAV3, VIT, VSNL1, WFDC3, WNT9A, YBX2, ZBED4, ZFP36L1, ZP3
Column: pgen.1006538.s032.xlsx-Hoh_not_core_mcc-Ensembl_Gene_ID

Genes (304): ABCB6, ABHD3, ACOT9, ACOX2, ACSL3, ADCYAP1R1, ADH5, ADM, AGR3, ALDH3B1, ANKRD54, ANTXR1, AP3M2, ARC, ARHGAP11A, ARHGAP18, ARHGAP24, ARL6IP5, ARPC5, ASNS, ATMIN, ATP6V0D1, B2M, BCAS1, BCL2L12, BHLHE40, BICDL1, BNC1, BRDT, BTBD10, BTG1, BTG4, C2CD2L, C8G, CAB39, CADM1, CALM3, CALML4, CAPG, CAPN2, CAST, CCDC77, CCN2, CCND1, CD151, CD82, CDC23, CDH13, CDH26, CDKL1, CEP43, CEP55, CEP63, CGA, CHCHD6, CKAP2L, CKS2, CMPK2, CNN2, COASY, COL4A6, COX7B, CRIP3, CRLF1, CRY2, CRYAA, CSDC2, CSRP1, CTSC, CTSD, CXCR4, DBNDD1, DBP, DDAH1, DDX20, DDX54, DENND5B, DGUOK, DHDH, DHX40, DIO1, DKK3, DMAC2L, DMRT3, DNAJB2, DNAJC16, DUSP18, DXO, DYRK3, E2F7, ECM1, EDN1, EEF2, EFEMP1, EFHD1, EGFR, EIF4A2, EIF4G2, EML1, EML2, ENPP4, ENTPD5, EXOC2, F2, FAAH, FAH, FAM110C, FAM13A, FAM167A, FBXO32, FGL1, FHL1, FIGNL1, FLRT2, FNDC3B, FOXA2, FZD3, G3BP1, GBA2, GCK, GET1, GJA1, GJB4, GLCCI1, GOLIM4, GOLM2, GPD1, GRB14, GRK4, GRPEL2, GTF2A1L, HACD1, HEATR5A, HIPK1, HIPK3, HLF, HMGXB3, HOXB5, HSF2, HTRA1, IDH1, IGSF11, IRF8, ITIH2, ITPKA, IYD, KCNJ15, KCNK12, KCNMB2, KIF5C, KNDC1, L3MBTL2, LAMB3, LCORL, LHFPL2, LINGO1, LMLN, LMO1, LPGAT1, LRP1, MAGI1, MED25, MED31, METTL6, MFSD6L, MLF1, MORN4, MPHOSPH8, MPPE1, MTERF4, MTHFR, MYC, MYL4, N4BP2, NAAA, NAE1, NAF1, NCK1, NEK3, NET1, NFE2L2, NHERF1, NLN, NOTCH1, NOXA1, NPHP1, NPHP4, NR1D2, NUDC, OCM, OGG1, OSBPL3, OSBPL6, OSGIN1, OSMR, OTUD3, OTUD4, PABIR1, PAF1, PALLD, PCYT1B, PFN2, PHTF1, PIP5K1B, PISD, PITPNC1, PLCH1, POLG2, PPM1L, PRDM8, PREPL, PSIP1, PSMC3IP, PSMD11, PTDSS2, PTGES, PTGS2, PTN, PXK, PXYLP1, RBKS, RBM20, RBMS3, RBP4, REEP3, RERG, RETREG1, RFK, RHOJ, RILPL2, RND3, RNF26, ROBO1, ROGDI, RPGR, RRAGD, RSAD2, RUNDC3B, S100PBP, SASS6, SATB1, SCN5A, SCRN2, SFTPC, SHMT2, SIRT3, SLC23A3, SLC27A2, SLC27A3, SLC6A15, SLF1, SNAI2, SNX11, SNX2, SORBS1, SPAG5, SPATA7, SPINK2, SPIRE1, SPR, STEAP1, STK32A, STOX1, SULF1, SULT6B1, SUMO1, SVIL, TAGAP, TBX15, TCEA3, TGFBI, THNSL2, THOP1, TIMP3, TK1, TKFC, TLCD4, TMC5, TMEM106C, TMEM9B, TMSB4X, TNFRSF21, TNS4, TOX3, TPM1, TPM2, TPM4, TRAF5, TSPAN2, TUBD1, TWSG1, UBE2T, USP18, USP2, USP6NL, VAV3, VIT, VSNL1, WFDC3, WNT9A, YBX2, ZBED4, ZFP36L1, ZP3
Column: pgen.1006538.s032.xlsx-Hoh_not_core_mcc-Associated_Gene_Name

Genes (616): AASS, ABCA8, ADAM22, ADCY6, ADGB, ADH1B, ADPRH, ADRA2A, ADRB1, AGBL2, AGBL3, AGBL5, AGTPBP1, AK5, AK7, AK9, AKAP14, ALG6, ALKBH7, ANAPC10, ANK2, ANK3, ANKAR, ANKEF1, ANKIB1, ANKMY1, ANKRD26, ANKRD45, ANKRD53, ANKRD60, ANKRD66, ANKRD9, ARHGAP27, ARL11, ARL2, ARL2BP, ARL3, ARMC2, ARMC9, ARMH1, ATP2C2, AXDND1, B3GNT5, B4GALT3, B9D2, BBOF1, BBS1, BBS12, BBS2, BDH1, BEND5, BICDL2, BMAL1, BORA, BSPRY, BTBD17, BTG3, C10orf53, C10orf67, C11orf16, C11orf65, C16orf46, C18orf54, C19orf44, C21orf58, C22orf15, C22orf23, C2CD3, C6orf118, C6orf120, C7orf57, C8orf34, CAPS2, CAPSL, CASZ1, CATIP, CAV1, CBARP, CCDC112, CCDC13, CCDC138, CCDC142, CCDC146, CCDC148, CCDC157, CCDC158, CCDC160, CCDC166, CCDC169, CCDC17, CCDC170, CCDC171, CCDC175, CCDC177, CCDC180, CCDC181, CCDC191, CCDC24, CCDC27, CCDC30, CCDC60, CCDC61, CCDC63, CCDC66, CCDC78, CCP110, CCT4, CDC14A, CDC20B, CDC25A, CDHR4, CDK20, CDKL4, CDKL5, CDKN1A, CEACAM19, CELF5, CEP104, CEP112, CEP126, CEP128, CEP131, CEP15, CEP162, CEP164, CEP19, CEP20, CEP290, CEP295, CEP350, CEP41, CEP44, CEP57L1, CEP70, CEP85, CEP89, CERKL, CES1, CETN3, CFAP100, CFAP107, CFAP119, CFAP126, CFAP141, CFAP157, CFAP161, CFAP20, CFAP210, CFAP221, CFAP251, CFAP276, CFAP298, CFAP410, CFAP418, CFAP43, CFAP44, CFAP45, CFAP46, CFAP52, CFAP61, CFAP65, CFAP69, CFAP73, CFAP74, CFAP91, CFAP95, CFAP96, CFAP97, CFAP97D1, CFC1B, CHAC2, CHFR, CHL1, CHST8, CIBAR2, CIDEC, CIMAP1A, CIMAP2, CIMAP3, CIMIP1, CIMIP2B, CIMIP2C, CIMIP4, CIMIP5, CIMIP6, CIMIP7, CLBA1, CLDN34, CLHC1, CLIC3, CLMP, CMYA5, CNTLN, CNTRL, CNTROB, COMMD1, COPS5, CPLANE1, CRISP2, CROCC, CSPP1, CYB5D1, CYLD, CYP2J2, DAW1, DCDC2, DCDC2B, DEPDC1B, DEUP1, DGKD, DIP2A, DLEC1, DLGAP4, DNAAF1, DNAAF2, DNAAF3, DNAAF5, DNAAF6, DNAAF9, DNAH1, DNAH10, DNAH2, DNAH6, DNAH7, DNAH9, DNAI1, DNAI2, DNAL1, DNAL4, DOP1A, DRC1, DRC10, DRC11, DRC12, DRC7, DRC8, DYNC2I2, DYNLRB2, DYNLT1, DYNLT5, DZANK1, ECE2, EFCAB10, EFCAB12, EFCAB5, EFCAB6, EFCAB7, EFHC2, EIF2AK2, EIF4E3, EIF4ENIF1, ELMO3, ELOVL2, ELOVL4, ELOVL6, EML6, ENKD1, ENKUR, ENO4, ENY2, EPHX1, ERICH3, FAIM, FAM169A, FAM174A, FAM177A1, FAM184A, FAM20C, FAM221A, FAM227A, FAM227B, FAM228B, FAM47E, FAM81B, FARP2, FBF1, FBXL13, FBXL2, FBXO15, FBXO43, FBXO8, FBXW10, FBXW9, FDXR, FGD3, FLNC, FOXQ1, FRMPD2, FUZ, GADD45A, GDAP1L1, GGT6, GINS3, GIT2, GJB2, GMPPA, GMPR, GPR156, GUCY2F, GZF1, HACD2, HDHD5, HEATR4, HEATR6, HES1, HESX1, HOATZ, HOMER2, HSBP1, HSP90AA1, HYLS1, IFT140, IFT172, IFT27, IFT38, IFT43, IFT46, IFT52, IFT54, IFT70B, IFTAP, INPP5E, INTU, IQCB1, IQCC, IQCK, IQUB, IRAK1BP1, IRF4, IVNS1ABP, KATNAL1, KATNAL2, KATNB1, KATNIP, KBTBD8, KCNA4, KCNMB3, KIAA0513, KIAA0586, KIAA0753, KIAA1549L, KIAA2012, KIF17, KIF19, KIF24, KIF2A, KIF3B, KIF6, KLF2, KLHDC8A, KRT36, LCA5, LDLRAD2, LEKR1, LGALSL, LGMN, LKAAEAR1, LMNTD1, LPCAT4, LRP2BP, LRRC27, LRRC43, LRRC45, LRRC61, LRRC63, LRRC69, LRRC71, LRRC72, LRRC73, LRRC74B, LRRC9, LRRCC1, LRRD1, LRRIQ1, LRRIQ4, LZTFL1, MAP2, MAP3K19, MAP9, MAPKBP1, MAPRE3, MATCAP2, MCIDAS, MCM4, MEIG1, MEIS2, MEP1B, MID1IP1, MIIP, MINDY4, MKS1, MOK, MORN2, MORN3, MSRB2, MTAP, MTMR11, MTUS2, MXD3, MYPOP, MZT1, NCS1, NEK1, NEK2, NEK4, NEK5, NELL2, NFE2L3, NIPAL1, NIT2, NME5, NME6, NME8, NOXRED1, NPHS2, NRDE2, NSUN7, NUDT9, OBI1, OSCP1, PAK1, PAK1IP1, PANK2, PAQR5, PAQR8, PARP12, PAX7, PCNT, PCNX4, PDE9A, PDHB, PEX11A, PFKP, PFN4, PHOSPHO2, PIBF1, PIERCE1, PIERCE2, PIH1D1, PIP5KL1, PKD1L2, POC1A, POC5, POFUT2, POMT2, PPIL6, PPP1R35, PPP1R42, PPP2R3C, PRXL2C, PURG, RAB28, RABEPK, RABL2B, RBL2, RCBTB2, RFX1, RGS12, RGS9BP, RHPN1, RIBC2, RITA1, RLN3, RNF223, RNF25, RP2, RSPH3, RSPH4A, RSPH9, RXFP1, SAMD15, SANBR, SAXO1, SAXO4, SCLT1, SERTAD4, SFI1, SGPP2, SGSM1, SIX2, SIX3, SLAIN2, SLC16A12, SLC24A3, SLC25A22, SLC26A5, SLC2A10, SLC30A1, SLC7A7, SLX1A, SMC1B, SMPX, SOCS5, SOX21, SOX7, SP7, SPACA9, SPAG8, SPATA13, SPATA18, SPATA4, SPATA45, SPATA6L, SPATS1, SPDYA, SPEF1, SPEF2, SPHK1, SPICE1, SPMAP2L, SPMIP10, SPMIP11, SPMIP2, SPMIP8, SPTLC3, SPTSSB, SRPK2, SSBP2, SSNA1, SSTR5, SSX2IP, STMND1, STPG1, STPG4, STX10, STYK1, SUN2, SURF4, SYT10, TBATA, TBC1D31, TBC1D32, TBCCD1, TBCEL, TCTN1, TCTN2, TECR, TEKT1, TEKT3, TEX26, TEX9, TM4SF18, TMBIM1, TMEM11, TMEM17, TMEM216, TMEM218, TMEM237, TMEM238, TMEM53, TMEM80, TOLLIP, TPGS1, TPGS2, TRAPPC1, TRIM13, TRIM32, TRMT9B, TRPM2, TSC22D1, TSGA10, TTBK2, TTC12, TTC21A, TTC23L, TTC24, TTC29, TTC34, TTC39A, TTC6, TTC8, TTLL10, TTLL4, TTLL5, TTLL7, TUBA1B, TUBA1C, TUBB2B, TUBB4B, TUBGCP4, TXN, UAP1L1, UBE2C, UBE2U, ULK4, USH1G, USP21, USP3, VSTM5, VWA3B, WARS1, WAS, WDPCP, WDR31, WDR38, WDR47, WDR49, WDR5, WDR5B, WDR88, WDR90, WDR97, WRAP73, XRRA1, XYLT2, YBEY, YES1, ZBBX, ZBTB18, ZC2HC1A, ZDHHC17, ZDHHC2, ZMYND12, ZNF474, ZNF605, ZNF79
Column: pgen.1006538.s032.xlsx-core_mcc_not_Hoh-Ensembl_Gene_ID

Genes (616): AASS, ABCA8, ADAM22, ADCY6, ADGB, ADH1B, ADPRH, ADRA2A, ADRB1, AGBL2, AGBL3, AGBL5, AGTPBP1, AK5, AK7, AK9, AKAP14, ALG6, ALKBH7, ANAPC10, ANK2, ANK3, ANKAR, ANKEF1, ANKIB1, ANKMY1, ANKRD26, ANKRD45, ANKRD53, ANKRD60, ANKRD66, ANKRD9, ARHGAP27, ARL11, ARL2, ARL2BP, ARL3, ARMC2, ARMC9, ARMH1, ATP2C2, AXDND1, B3GNT5, B4GALT3, B9D2, BBOF1, BBS1, BBS12, BBS2, BDH1, BEND5, BICDL2, BMAL1, BORA, BSPRY, BTBD17, BTG3, C10orf53, C10orf67, C11orf16, C11orf65, C16orf46, C18orf54, C19orf44, C21orf58, C22orf15, C22orf23, C2CD3, C6orf118, C6orf120, C7orf57, C8orf34, CAPS2, CAPSL, CASZ1, CATIP, CAV1, CBARP, CCDC112, CCDC13, CCDC138, CCDC142, CCDC146, CCDC148, CCDC157, CCDC158, CCDC160, CCDC166, CCDC169, CCDC17, CCDC170, CCDC171, CCDC175, CCDC177, CCDC180, CCDC181, CCDC191, CCDC24, CCDC27, CCDC30, CCDC60, CCDC61, CCDC63, CCDC66, CCDC78, CCP110, CCT4, CDC14A, CDC20B, CDC25A, CDHR4, CDK20, CDKL4, CDKL5, CDKN1A, CEACAM19, CELF5, CEP104, CEP112, CEP126, CEP128, CEP131, CEP15, CEP162, CEP164, CEP19, CEP20, CEP290, CEP295, CEP350, CEP41, CEP44, CEP57L1, CEP70, CEP85, CEP89, CERKL, CES1, CETN3, CFAP100, CFAP107, CFAP119, CFAP126, CFAP141, CFAP157, CFAP161, CFAP20, CFAP210, CFAP221, CFAP251, CFAP276, CFAP298, CFAP410, CFAP418, CFAP43, CFAP44, CFAP45, CFAP46, CFAP52, CFAP61, CFAP65, CFAP69, CFAP73, CFAP74, CFAP91, CFAP95, CFAP96, CFAP97, CFAP97D1, CFC1B, CHAC2, CHFR, CHL1, CHST8, CIBAR2, CIDEC, CIMAP1A, CIMAP2, CIMAP3, CIMIP1, CIMIP2B, CIMIP2C, CIMIP4, CIMIP5, CIMIP6, CIMIP7, CLBA1, CLDN34, CLHC1, CLIC3, CLMP, CMYA5, CNTLN, CNTRL, CNTROB, COMMD1, COPS5, CPLANE1, CRISP2, CROCC, CSPP1, CYB5D1, CYLD, CYP2J2, DAW1, DCDC2, DCDC2B, DEPDC1B, DEUP1, DGKD, DIP2A, DLEC1, DLGAP4, DNAAF1, DNAAF2, DNAAF3, DNAAF5, DNAAF6, DNAAF9, DNAH1, DNAH10, DNAH2, DNAH6, DNAH7, DNAH9, DNAI1, DNAI2, DNAL1, DNAL4, DOP1A, DRC1, DRC10, DRC11, DRC12, DRC7, DRC8, DYNC2I2, DYNLRB2, DYNLT1, DYNLT5, DZANK1, ECE2, EFCAB10, EFCAB12, EFCAB5, EFCAB6, EFCAB7, EFHC2, EIF2AK2, EIF4E3, EIF4ENIF1, ELMO3, ELOVL2, ELOVL4, ELOVL6, EML6, ENKD1, ENKUR, ENO4, ENY2, EPHX1, ERICH3, FAIM, FAM169A, FAM174A, FAM177A1, FAM184A, FAM20C, FAM221A, FAM227A, FAM227B, FAM228B, FAM47E, FAM81B, FARP2, FBF1, FBXL13, FBXL2, FBXO15, FBXO43, FBXO8, FBXW10, FBXW9, FDXR, FGD3, FLNC, FOXQ1, FRMPD2, FUZ, GADD45A, GDAP1L1, GGT6, GINS3, GIT2, GJB2, GMPPA, GMPR, GPR156, GUCY2F, GZF1, HACD2, HDHD5, HEATR4, HEATR6, HES1, HESX1, HOATZ, HOMER2, HSBP1, HSP90AA1, HYLS1, IFT140, IFT172, IFT27, IFT38, IFT43, IFT46, IFT52, IFT54, IFTAP, INPP5E, INTU, IQCB1, IQCC, IQCK, IQUB, IRAK1BP1, IRF4, IVNS1ABP, KATNAL1, KATNAL2, KATNB1, KATNIP, KBTBD8, KCNA4, KCNMB3, KIAA0513, KIAA0586, KIAA0753, KIAA1549L, KIAA2012, KIF17, KIF19, KIF24, KIF2A, KIF3B, KIF6, KLF2, KLHDC8A, KRT36, LCA5, LDLRAD2, LEKR1, LGALSL, LGMN, LKAAEAR1, LMNTD1, LPCAT4, LRP2BP, LRRC27, LRRC43, LRRC45, LRRC61, LRRC63, LRRC69, LRRC71, LRRC72, LRRC73, LRRC74B, LRRC9, LRRCC1, LRRD1, LRRIQ1, LRRIQ4, LZTFL1, MAP2, MAP3K19, MAP9, MAPKBP1, MAPRE3, MATCAP2, MCIDAS, MCM4, MEIG1, MEIS2, MEP1B, MID1IP1, MIIP, MINDY4, MKS1, MOK, MORN2, MORN3, MSRB2, MTAP, MTMR11, MTUS2, MXD3, MYPOP, MZT1, NCS1, NEK1, NEK2, NEK4, NEK5, NELL2, NFE2L3, NIPAL1, NIT2, NME5, NME6, NME8, NOXRED1, NPHS2, NRDE2, NSUN7, NUDT9, OBI1, OSCP1, PAK1, PAK1IP1, PANK2, PAQR5, PAQR8, PARP12, PAX7, PCNT, PCNX4, PDE9A, PDHB, PEX11A, PFKP, PFN4, PHOSPHO2, PIBF1, PIERCE1, PIERCE2, PIH1D1, PIP5KL1, PKD1L2, POC1A, POC5, POFUT2, POMT2, PPIL6, PPP1R35, PPP1R42, PPP2R3C, PRXL2C, PURG, RAB28, RABEPK, RABL2B, RBL2, RCBTB2, RFX1, RGS12, RGS9BP, RHPN1, RIBC2, RITA1, RLN3, RNF223, RNF25, RP2, RSPH3, RSPH4A, RSPH9, RXFP1, SAMD15, SANBR, SAXO1, SAXO4, SCLT1, SERTAD4, SFI1, SGPP2, SGSM1, SIX2, SIX3, SLAIN2, SLC16A12, SLC24A3, SLC25A22, SLC26A5, SLC2A10, SLC30A1, SLC7A7, SLX1A, SMC1B, SMPX, SOCS5, SOX21, SOX7, SP7, SPACA9, SPAG8, SPATA13, SPATA18, SPATA4, SPATA45, SPATA6L, SPATS1, SPDYA, SPEF1, SPEF2, SPHK1, SPICE1, SPMAP2L, SPMIP10, SPMIP11, SPMIP2, SPMIP8, SPTLC3, SPTSSB, SRPK2, SSBP2, SSNA1, SSTR5, SSX2IP, STMND1, STPG1, STPG4, STX10, STYK1, SUN2, SURF4, SYT10, TBATA, TBC1D31, TBC1D32, TBCCD1, TBCEL, TCTN1, TCTN2, TECR, TEKT1, TEKT3, TEX26, TEX9, TM4SF18, TMBIM1, TMEM11, TMEM17, TMEM216, TMEM218, TMEM237, TMEM238, TMEM53, TMEM80, TOLLIP, TPGS1, TPGS2, TRAPPC1, TRIM13, TRIM32, TRMT9B, TRPM2, TSC22D1, TSGA10, TTBK2, TTC12, TTC21A, TTC23L, TTC24, TTC29, TTC34, TTC39A, TTC6, TTC8, TTLL10, TTLL4, TTLL5, TTLL7, TUBA1B, TUBA1C, TUBB2B, TUBB4B, TUBGCP4, TXN, UAP1L1, UBE2C, UBE2U, ULK4, USH1G, USP21, USP3, VSTM5, VWA3B, WARS1, WAS, WDPCP, WDR31, WDR38, WDR47, WDR49, WDR5, WDR5B, WDR88, WDR90, WDR97, WEE2, WRAP73, XRRA1, XYLT2, YBEY, YES1, ZBBX, ZBTB18, ZC2HC1A, ZDHHC17, ZDHHC2, ZMYND12, ZNF474, ZNF605, ZNF79
Column: pgen.1006538.s032.xlsx-core_mcc_not_Hoh-Associated_Gene_Name

Paper: PMC5245798 (part 1 of 3)
